Paper: PMC4256507 (part 2 of 2)
Source: Rummagene, which extracts columns of genes from supplementary tables. Genes are given as human symbols even where the study used another organism, and not in the table's order.

Column: supp_M114.041228_mcp.M114.041228-6.xls-SuppTab-Unnamed_13
Caption: Supplemental Data
Genes (627): UPF2, ZNF37A, PSRC1, MBD1, AKR1C2, COL2A1, SLC25A25, BRMS1L, ZNFX1, IRF7, CCNH, ANKRD36B, GOSR2, CACNB1, TCTN2, ZFAND4, ANKRD13A, NCAPD2, PGAP1, TRIM2, FERMT1, WDHD1, RPRD2, BAG3, SUDS3, PLOD2, BCL9, PIK3R2, GMIP, ACE2, ST14, TSGA10IP, CA9, HENMT1, SESTD1, SMCHD1, IQSEC2, IFT88, SGCB, SPEG, NFKBIZ, ENPP1, ACE, CHCHD4, CTBP2, ANAPC15, CARD16, ACP3, REC8, ATP8B3, CDADC1, MICAL2, ATG2B, MAP2, NLRC5, ZFP91, ZNF248, NAGS, HHIP, GLB1L, INPP5F, ING3, ZNF605, EZH1, MMP13, TBC1D1, ADGRB2, ICMT, SAMD9, KRIT1, ADAMTSL3, EIF5A2, ADD3, TRAM1, LARS1, GBP6, APOL3, PLS1, ERCC4, USP22, SLC35B4, PLCH2, SYNJ2, HMGN5, DZIP3, MGAT4A, MMP10, PFKP, TXK, SLFN13, SMARCA2, NFE2L1, MAP1LC3B, SPOPL, THSD1, SLC43A2, SECTM1, DEPDC1, TARBP1, CDC42BPG, KDM5D, STIMATE, ENG, SANBR, CHRNB1, TFRC, MOCOS, SLC12A2, HERC6, DPY19L2, HACE1, RPGR, MBD2, GPT2, BCAP31, SMN2, EXT2, PDE8A, B3GNT4, MBD6, RMI2, WIPF2, TJP3, DCAF12, STAT2, TRIM4, AGO1, AIF1L, RAB37, DPY19L1, STIL, BBS1, PHC2, C15orf40, PARP10, EGFL7, ARHGEF5, CCDC174, ARSD, TAF1D, KIFC3, MCM6, TRIB2, RBM47, LUC7L2, ENAH, C11orf24, SMC1A, PAICS, PFKFB3, TRIOBP, ATR, KDELR3, CD59, SLC45A3, SLC16A14, UNC93B1, ADH5, TBC1D31, TIGAR, MOV10, THOC5, SNAP25, MAP7, OAS1, OAF, RIGI, CENPE, NAP1L1, NIN, WDR37, POGLUT3, F11R, SEC24D, LNX1, ARMC8, PABPC4, RB1CC1, ULK2, AP2M1, GDPD3, RAB40B, LGALS8, MEOX1, ADAM8, ERGIC2, TOP6BL, MELTF, HEG1, TRIM22, TPX2, NR1D2, OAS3, EDNRA, GRB7, ZNF683, CD109, PPP1R1B, DUSP8, TMEM40, ATP1A3, RNF144A, TMCO1, PMEPA1, PARP14, GPATCH1, KPNA1, WIZ, AGL, RAPGEF5, CYP11B1, TTC33, ERMAP, CCR9, GRAMD2B, LYRM1, BTBD10, ZNF287, PLRG1, SCARB2, ALDH3B2, PKNOX1, RFK, SYNPO, PLEKHA4, KRT222, ENO2, UGCG, CERK, CD300A, BRD8, TTC3, CSDE1, REV1, ARFGEF3, NIPAL4, PTP4A1, IL24, TFAP2A, SACK1A, SUZ12, BRI3BP, SKA3, SULF2, ITGA2, CEACAM1, RCOR2, TCP11, CIART, TMEM87A, OBI1, SPAST, LFNG, TYRO3, GBP2, IRF1, DIPK2A, VIRMA, CAD, GIT1, ITGA3, TTLL6, SNRPA1, SH3D19, EXOSC8, SEC31A, RBCK1, RSAD2, AAAS, PLAT, RBL2, SPTB, RIPOR2, LMBR1L, RXFP1, RTKN2, NOL10, GLYR1, SLC1A3, SRSF1, CASP1, SLC37A2, HSD17B7, MTMR10, INTU, DMBT1, SYTL2, ADORA3, ZNF652, FBXW5, MRPS7, DENND4A, TMEM62, UVSSA, RCC1, LCORL, SUCO, SEMA3B, IFI16, SMARCB1, DEF8, GPLD1, GMPR, TMEM245, MAPK6, ATP6AP2, ERMARD, SAMD9L, MT1F, PDCD2, JAM2, DAW1, SLC39A6, NOD1, CLCN3, RNFT2, COP1, ZNF614, NOL9, WDR35, ARHGEF26, AMZ1, USP24, CD1D, SLC36A1, KIT, GTF3C5, PRSS12, PRKD2, KIF14, SPRYD7, C1orf162, SLC44A3, GAL3ST4, IFI44L, PHF11, LRRCC1, NMT2, ASAH1, FAM216A, PANX2, SPPL2B, RGS20, TFG, LGALS9, TNS2, DNAAF9, CDCA2, PAQR8, CDKN1A, GOSR1, SMPD3, RITA1, BLTP1, PLAU, F2R, SERP1, TET1, GBP4, CRISPLD2, GCNT3, WDTC1, SMAD4, DSC2, OGDHL, SLC16A3, GTPBP2, MCM2, LRATD1, IGFBP3, USP18, NPC1L1, RNF213, RNF135, MAP3K3, PCBP4, GPAM, ANLN, PPEF2, ANTXR2, ITGAV, DNAJA4, MST1R, FBRSL1, TNFRSF14, ELMOD2, PPIH, IL33R, YWHAZ, CFH, CPA4, TLE6, ADCY6, EZH2, PKIA, PSTPIP2, PLA1A, TMEM229B, PHF7, CMPK2, MAP3K5, DDX11, RFESD, ADGRE1, RPIA, EMSY, NCOA7, DNAJC8, SLC35A5, CUL7, SHH, PAPLN, CEPT1, RENBP, EPB41L3, ZMYM2, PRPF38A, SGSM2, LAMC3, TCIRG1, ABL1, XRRA1, MAP2K4, LOXL1, PLEKHH2, PML, ZBTB44, HERC3, PRKX, CYFIP2, LGALS3BP, PPP6R3, GLIPR2, LCK, MRC2, TGFB1I1, SLC4A7, MCM3, INPP5B, DIAPH1, CRTC3, MVB12A, ARID3A, HOOK3, CUL9, FHL1, DNAH11, OFD1, TYMP, OAS2, LHX9, HDAC6, WARS1, CASP7, ZMYM3, STT3B, PARP9, WDR33, IL6ST, KCTD1, RGCC, BDNF, LIMA1, EGFR, PAX8, KCTD3, PFKL, COL5A1, SLC6A9, SERPING1, BMAL1, JADE2, FRMD6, SELENOI, TSPAN2, TAPBPL, PEX19, GBP5, ARK2C, FAM13B, MYLIP, PANK3, ERCC2, GOLGA4, ALDH3A1, CSF1, ZNF219, MFSD6, EGF, C3, HPRT1, C2CD2, SFXN1, CDK18, SHOC1, PLK4, IL18, EHBP1L1, RFX2, SLC11A2, MAP3K7CL, TXNDC16, TOP2B, TDRD7, TOMM20, HIP1R, TET2, SNX29, DLGAP5, ZNF33B, ARHGAP45, C1S, IRF2BP2, CHRDL2, CHD4, PLIN2, ACSF2, OPTN, AGRN, SLC38A6, CDH2, FLNC, ARRDC3, DNAJB2, UBA7, ADGRA3, CILK1, SHLD2, DDX60L, P2RX4, COMT, SOBP, TPO, PARP3, PAN2, SEMA4F, MTO1, ANGPTL4, HERC5, CRISPLD1, SLC16A2, INF2, VSIR, SLC15A3, ALAS1, IFIT1, SMAD5, MCCC1, ZNF33A, TMEM44, CFAP298, HELLS, NCAPD3, LAMP2, FA2H, CFAP54, REG1A, SMPD4, KIAA1217, RPRD1A, TMEM38B, IFT52, JAML, TMEM63C, PFKFB2, PASK, BACE1, NOM1, MTHFR, TTYH3, GNPAT, CEP78, ROBO3, PLEKHA8, ACTL6A, ZNF24, NIPAL3, CALU, SSR4, HOOK2, FLNA, GPAT2, MTSS2, MX1, CPD, CEP120, REPS2, ITGB2, JCAD, GNA12, ADGRA2, RAD17, PROM2, WDR12, ZFP90, NAB2, NUP107, LAMP3, SMC4, EYA3, PIK3AP1, CHD7, CDC123, AKR1B1, SURF4, PCNX4, SLC30A4, APOBEC3A, VASP, CSTF3, VAPB, BDKRB1, LAP3, STK11IP, SIGMAR1, ETV7, PNKD, RHOC, ADM, ARRB1, IL1R2, PRRG2, SERPINE1, RUBCN, TLDC2, SRSF10, SLC18B1

Column: supp_M114.041228_mcp.M114.041228-6.xls-SuppTab-Unnamed_14
Caption: Supplemental Data
Genes (84): YWHAZ, FHL1, TFG, ARRB1, KPNA1, TAPBPL, DEF8, MAP2K4, SULF2, PHC2, EZH1, ADM, THOC5, COMT, ANAPC15, MOV10, ASAH1, PLEKHA4, PLS1, LGALS3BP, SYTL2, PLAU, GIT1, EPB41L3, ACTL6A, RBCK1, CEP78, TAF1D, SECTM1, TOP6BL, SERPING1, ACSF2, RIPOR2, AAAS, RGCC, C1S, WARS1, SMN2, CDADC1, MTO1, LCK, CSDE1, PDCD2, EZH2, OPTN, LUC7L2, ITGB2, PSRC1, SLC11A2, BBS1, PAPLN, CDC123, CLCN3, P2RX4, FLNA, OAS1, LGALS9, NFE2L1, BCAP31, AP2M1, NLRC5, ZNFX1, RHOC, CASP7, APOL3, ALDH3A1, CD59, TRIOBP, GNPAT, CDKN1A, NAP1L1, AGRN, PHF11, MAP1LC3B, TMEM87A, GMPR, PPP1R1B, ACE, TBC1D1, PNKD, AKR1C2, TCP11, SMC1A, ADD3

Column: supp_M114.041228_mcp.M114.041228-6.xls-SuppTab-Unnamed_15
Caption: Supplemental Data
Genes (5): FHL1, CDC123, PSRC1, WARS1, ITGB2

Column: supp_M114.041228_mcp.M114.041228-6.xls-SuppTab-Unnamed_16
Caption: Supplemental Data
Genes (16): ADD3, WARS1, INPP5F, PPP6R3, AGRN, BBS1, PHF7, EGFL7, CDKN1A, SEMA3B, MAP2K4, FHL1, PPP1R1B, SEC31A, FLNA, PDCD2

Column: supp_M114.041228_SupplTable_2.xls-Interactome-Interactor_Name
Caption: Supplemental Data
Genes (236): WWP1, FXR1, ADCY9, TRIM54, GAPVD1, UQCRB, RAD23A, SNRPF, PTGES3, ZFAT, XRCC5, CCNO, FKBP4, TXNL1, CCDC32, TOMM70, GRIPAP1, MYG1, THOC5, TBC1D1, PPM1A, EPB41L1, NFU1, LRIF1, SNW1, EIF3M, ILK, TGFB1I1, NCKIPSD, MYL12B, ZBTB17, CIMIP6, AP2B1, MRPL40, HSPA4, DES, BICDL1, LIG1, MPHOSPH6, RBPJ, MSL1, PNPT1, TTC39C, RBX1, CEP78, LSM3, TRIM24, MRPL28, ARRDC5, SBF1, RPSA, PSMD1, LUZP1, GOLGA8A, OSBPL9, MCM6, CFAP251, POPDC1, GUCA1A, EIF5, KRT18, CDK5RAP3, SAT1, IGBP1, DNAJC21, SPACA7, TP53, GNPAT, CLCN3, POP7, DMAP1, KANSL1, MRPS23, RAB41, ALPI, SAP18, HSPA5, PSMB2, EPB41L3, CAMK1, YWHAZ, HNRNPA2B1, SUPT5H, SQSTM1, BAG3, PPA1, VIM, CCDC70, SPTBN1, YWHAE, MYLK, MYL9, EIF4G3, RBM48, ACTN1, IGSF21, PSMA3, STUB1, PELO, GTSF1, LONRF1, EHD1, OBSL1, OPTN, HAUS8, ANK1, CCNC, CCHCR1, PGM2, ACAP2, ZNF197, ANAPC7, RYBP, ARHGAP28, NAPA, ARIH1, RSPH3, CPSF3, FLNB, AGAP3, PNISR, GARIN2, INPP5K, ERICH6, HSP90AB1, DAXX, YWHAQ, SPATA7, TBC1D3B, RPAP3, GLMN, HECTD1, MTIF2, MAPKAPK3, CRYGC, SYCE1, MAGED1, CRNKL1, KCTD3, TTC3, HSPB8, EIF1AX, CBX1, NSMCE4A, CALR, WASHC3, NEK10, CDC123, DFFA, ECPAS, ERCC5, RBM25, AGAP4, EPB41L2, CYCS, ANKRD7, PAF1, PPP2R3C, KLC1, FTH1, KPNA3, MED31, IARS2, KCMF1, NFKBIA, MAPKAPK2, PRPF40A, ZNRF3, SF3A3, PSMA6, PHYHIPL, RASSF9, ACTN2, KRT72, TJP2, SLC9D1, ADD3, ENPP2, SPIN1, ACBD6, MAPKAPK5, EIF4A2, CCNDBP1, ANXA1, ATXN10, ADPRS, YWHAB, HSP90AA1, EIF4G1, BRF2, HUWE1, YWHAH, SNRNP200, GRK3, CETN3, XPO1, S100A4, CENPK, TGM1, RALA, PTPRA, PSMC1, HDLBP, SLC7A9, TSNAXIP1, HNRNPU, ACTC1, GDI2, HNRNPF, ZBTB37, MRGBP, NBAS, SMARCA2, CRYAB, ARHGEF7, DCPH1, RBM39, UQCC2, EIF4G2, EIF2S1, CIAO1, SEC13, NAP1L1, TARBP2, ACTN4, ZBTB35, CRYAA, TARS1, KNSTRN, TPT1, GSTO1, HNRNPH2, AGAP5, AMD1, UFD1, NEXN

Column: supp_M114.041228_SupplTable_2.xls-Interactome-Ensembl_Gene_ID
Caption: Supplemental Data
Genes (247): MYL12B, GAPVD1, TARBP2, KCTD3, DMAP1, PPM1A, RASSF9, NAP1L1, PSMA6, ACTN2, HDLBP, AMD1, TRIM24, ARHGAP28, EIF4A2, DAXX, PSMC1, CCNDBP1, PSMA3, KRT72, EIF5, RBX1, HINFP, RAD23A, ZFAT, RBPJ, INPP5K, SLC7A9, CCNO, LBHD1, ANAPC7, YWHAZ, PHYHIPL, GARIN2, ADD3, MYLK, HNRNPF, HSP90AB1, LRIF1, STUB1, BICDL1, ACAP2, RPSA, EHD1, ZBTB17, IARS2, NAPA, NFKBIA, NCKIPSD, ARIH1, YWHAB, TXNL1, ZBTB35, CRYAB, MAPKAPK5, BRF2, GNPAT, ANXA1, TTC39C, SNRPF, SAP18, MRPS23, UFD1, PALM3, SLC26A1, EPB41L2, RALA, ARRDC5, FXR1, ANKRD7, ADPRS, SNW1, PNPT1, KRT18, PELO, FLNB, HNRNPH2, ZNRF3, CAMK1, OSBPL9, VIM, SRP72, OBSL1, CETN3, AGAP4, MRGBP, TGFB1I1, DES, ECPAS, NEXN, IGSF21, SYCE1, GSTO1, CYCS, TOX4, MCM6, SUPT5H, CCDC32, HSPA5, GDI2, SQSTM1, CDC123, UQCC2, RBM25, RSPH3, HUWE1, ILK, GRK3, TP53, TJP2, MYL12A, EIF1AX, WASHC3, SF3A3, ERICH6, YWHAE, MRPL28, PPA1, ACTC1, EPB41L3, PTPRA, AGAP9, HECTD1, ERCC5, SLC9D1, TGM1, GOLGA8A, MYL9, GRIPAP1, RYBP, CFAP251, SPTBN1, AGAP5, SMARCA4, TOMM70, AP2B1, EIF4G3, MSL1, EIF2S1, KCMF1, THOC5, CEP78, HAUS8, HSPA4, EIF4G1, CIAO1, CRNKL1, YWHAH, ARHGEF7, CIMIP6, CALR, ACTN4, ANK1, XPO1, CCNC, SPACA7, LUZP1, IGBP1, OPTN, PEX2, KANSL1, KNSTRN, DFFA, CRYGC, NFU1, EIF4G2, DNAJC21, CENPK, ALPI, PTPN3, CT55, MAGED1, EPB41L1, ACTN1, MAPKAPK2, HNRNPU, ZBTB37, PSMD1, MTIF2, CCDC70, GLMN, SMARCA2, MAPKAPK3, TRIM54, PTGES3, ATXN10, TPT1, CBX1, RPAP3, NBAS, FKBP4, SPATA7, PPP2R3C, MRPL40, PGM2, SNRNP200, POP7, TSNAXIP1, CPSF3, MPHOSPH6, POPDC1, PSMB2, CRYAA, BAG3, LIG1, GARS1, RAB43, S100A4, EIF3M, CDK5RAP3, FTH1, GUCA1A, RBM48, SEC13, SPIN1, ZNF197, TBC1D1, SBF1, HNRNPA2B1, GTSF1, HSP90AA1, YWHAQ, ISG20L2, ADCY9, TTC3, ENPP2, NVL, CLCN3, DCPH1, MED31, MYG1, AGAP3, HSPB1, LONRF1, PRPF40A, KLC1, UQCRB, RBM39, KPNA3, TARS1, PNISR, LSM3, NSMCE4A, XRCC5, WWP1, NEK10, HSPB8

Column: supp_M114.041228_SupplTable_1.xls-Interactome-Interactor_Name
Caption: Supplemental Data
Genes (210): VIM, SNRNP200, GRK3, RASSF9, ANKRD7, RBX1, PSMC1, YWHAB, EIF4G3, GUCA1A, SF3A3, LUZP1, RBPJ, PHYHIPL, SQSTM1, PELO, SPIN1, PNISR, NEK10, RSPH3, ZNRF3, ACTN1, CRNKL1, CLCN3, ACAP2, FTH1, TTC39C, RAD23A, EPB41L3, UQCRB, KANSL1, PSMA3, PAF1, ALPI, HUWE1, TRIM24, CIMIP6, UQCC2, RAB41, S100A4, ARHGAP28, ATXN10, WASHC3, SEC13, PSMA6, CCDC70, CALR, AP2B1, HNRNPH2, POPDC1, RPSA, ACTN2, ANK1, ANAPC7, IGBP1, ADPRS, ANXA1, INPP5K, HNRNPA2B1, EIF1AX, XPO1, SAT1, MYLK, TJP2, PTPRA, ZNF197, ACBD6, PPM1A, TBC1D1, YWHAQ, ARRDC5, EHD1, DFFA, NCKIPSD, TBC1D3B, ECPAS, EIF4A2, LONRF1, FXR1, HAUS8, PPP2R3C, BICDL1, ACTN4, EIF4G2, ARIH1, MRPS23, CCHCR1, DNAJC21, AGAP5, ZBTB35, EPB41L1, HECTD1, MCM6, GLMN, SMARCA2, STUB1, MTIF2, DMAP1, YWHAE, LIG1, ERCC5, MSL1, NEXN, TTC3, ADCY9, CAMK1, PGM2, KRT72, MPHOSPH6, GNPAT, XRCC5, FLNB, CFAP251, AMD1, DCPH1, EIF3M, GOLGA8A, NSMCE4A, GDI2, GARIN2, KLC1, HNRNPU, RPAP3, CPSF3, HNRNPF, YWHAH, TSNAXIP1, RYBP, NAP1L1, PNPT1, KPNA3, PRPF40A, OPTN, UFD1, MYG1, PTGES3, CCNO, RBM39, SLC7A9, CCDC32, HSP90AA1, AGAP4, GSTO1, KRT18, TOMM70, PSMB2, CDK5RAP3, BAG3, NBAS, EPB41L2, ZBTB17, IARS2, ARHGEF7, NAPA, THOC5, ZFAT, HDLBP, SPATA7, RALA, ERICH6, TARBP2, SYCE1, SPACA7, CDC123, KCTD3, HSP90AB1, ZBTB37, SUPT5H, CETN3, MRPL40, CEP78, MRGBP, TXNL1, MYL12B, ADD3, OBSL1, EIF2S1, NFU1, LSM3, FKBP4, GTSF1, AGAP3, KNSTRN, MRPL28, PSMD1, TRIM54, CCNDBP1, MYL9, RBM25, HSPA5, HSPA4, EIF5, SNRPF, SBF1, SPTBN1, DES, TPT1, OSBPL9, TARS1, GRIPAP1, CENPK, SNW1, GAPVD1, SLC9D1, KCMF1, WWP1, CBX1, CCNC, YWHAZ, ENPP2

Column: supp_M114.041228_mcp.M114.041228-7.xls-Feuil1-DIFFERENTIALLY_SPLICED_GENES_REPORTED_IN_CANCER_GENE_CENSUS
Caption: Supplemental Data
Genes (50): CCNB1IP1, TFRC, EBF1, FANCD2, EXT1, BCL9, JAK1, TFG, ERCC4, CD274, ZNF384, NIN, LCK, EWSR1, IL6ST, RAF1, HOOK3, FBXW7, HOXC13, SOCS1, MAP2K4, GNAS, EZH2, ERCC2, DDIT3, ABL1, BCL10, CDH11, KIT, SOX2, AKT2, PIM1, HMGA2, TCF7L2, CRTC3, FGFR1, RUNX1, TNFRSF14, ARHGEF12, JAK2, CD79A, SLC45A3, SUZ12, MITF, PML, EGFR, TPM3, EXT2, PAX8, BMPR1A

Column: supp_M114.041228_mcp.M114.041228-7.xls-Feuil1-Unnamed_1
Caption: Supplemental Data
Genes (54): GNAS, BCL10, BCL9, TFRC, ZNF384, PML, TET2, FANCD2, AKT2, ERCC4, SOCS1, EXT1, LCK, EXT2, PIM1, SOX2, CD79A, EGFR, JAK2, HMGA2, EZH2, EWSR1, SMARCB1, TNFRSF14, RAF1, PAX8, EBF1, TFG, ABL1, RUNX1, ERCC2, TPM3, CD274, DDIT3, FGFR1, SLC45A3, SUZ12, MYB, HOOK3, MITF, PDE4DIP, CDH11, TCF7L2, FBXW7, JAK1, BMPR1A, KIT, NIN, MAP2K4, CCNB1IP1, CRTC3, IL6ST, HOXC13, ARHGEF12
